Gene lists read by software from the paper's tables and supplementary files (Rummagene). Names were converted to human gene symbols, whatever the organism studied; row order is not kept.

Genes (7): BDNF, GDNF, GFAP, PAX6, PECAM1, SGSM3, SMN1
Column: 12035_2025_4704_MOESM1_ESM.xlsx-Sheet1-Unnamed_0

Paper: PMC12078438
